Paper: PMC9428519
Gene lists read by software from the paper's tables and supplementary files (Rummagene). Names were converted to human gene symbols, whatever the organism studied; row order is not kept.

Column: Table2.XLSX-Sheet1-EMT-related_genes
Caption: Click here for additional data file
Genes (1320): ABCB1, ABCC3, ABCG2, ABL1, ACE, ACE2, ACKR4, ACTA2, ACTG2, ACTL6A, ACTN3, ACTN4, ACVR1, ACVRL1, ADAM10, ADAM12, ADAM15, ADAM17, ADAMTS9, ADCY10, ADIPOQ, ADIPOR1, ADM, AFAP1L2, AGER, AGO2, AGR2, AGTR1, AHI1, AHR, AJAP1, AJUBA, AKNA, AKT1, AKT2, AKTIP, ALAD, ALDH1A1, ALDOB, ALK, ALOX15B, ALOX5, ALX1, ALX4, AMELX, AMHR2, ANG, ANGPTL4, ANLN, ANPEP, ANXA1, ANXA2, ANXA5, AOC3, APBB1, APC, AQP3, AQP5, AQP9, AR, ARG1, ARHGEF12, ARHGEF2, ARID1A, ARMC8, ARRB1, ART1, ASCL1, ASCL2, ATF2, ATM, ATP2B4, ATP5MK, ATP6V1A, ATP7A, ATXN1, AURKA, AXIN1, AXIN2, AXL, B2M, B4GALT1, B9D1, BAG3, BAMBI, BASP1, BATF2, BAX, BBC3, BBS4, BCL2, BCL2L1, BCL6, BCL9L, BDH2, BDNF, BECN1, BHLHE40, BID, BIRC2, BIRC5, BMI1, BMP2, BMP4, BMP5, BMP6, BMP7, BOP1, BRAF, BRCA1, BRCA2, BRD4, BRD7, BRF2, BRMS1, BSG, BTBD7, BTRC, BUB1B, C5AR1, CA4, CA9, CALR, CAMK1D, CAPNS1, CAPZA1, CARD10, CASP3, CAV1, CAVIN1, CBLB, CBLIF, CBR1, CBY1, CC2D2A, CCL18, CCL19, CCL2, CCL20, CCL21, CCL22, CCL25, CCL3, CCL5, CCN1, CCN2, CCN5, CCN6, CCNA2, CCNB1, CCNB2, CCND1, CCND2, CCND3, CCNDBP1, CCNE1, CCNE2, CCNG2, CCNO, CCR2, CCR5, CCR6, CCR7, CCR9, CD14, CD151, CD24, CD274, CD36, CD44, CD63, CD82, CDC16, CDC20, CDC25A, CDC27, CDC42, CDC73, CDH1, CDH11, CDH13, CDH2, CDH5, CDK1, CDK14, CDK2, CDK3, CDK4, CDK5, CDK6, CDK7, CDKL2, CDKN1A, CDKN1B, CDKN1C, CDKN2A, CDKN2B, CDKN3, CDX2, CEACAM1, CEACAM5, CEACAM6, CEBPA, CEBPB, CEMIP, CEP131, CEP164, CEP290, CEP63, CERS6, CFTR, CHEK1, CHEK2, CIP2A, CIRBP, CITED1, CKS2, CLASP1, CLASP2, CLDN1, CLDN4, CLDN7, CLK2, CLU, CMTM8, CNTN1, COL1A1, COL8A1, COL8A2, CPB2, CPEB1, CRB2, CREB1, CREBBP, CRIM1, CRIPTO, CRK, CRKL, CRMP1, CRNN, CRP, CRYAB, CSF2, CSK, CSNK2B, CSPG4, CTBP1, CTHRC1, CTNNA1, CTNNB1, CTNNBIP1, CTNND1, CTSL, CTSZ, CUL1, CUL3, CUL4A, CUL7, CUX1, CX3CL1, CXCL12, CXCL13, CXCL14, CXCL16, CXCL5, CXCL8, CXCL9, CXCR2, CXCR4, CYB561, CYB5R1, CYBRD1, CYP1A1, CYP1B1, CYP26B1, CYP26C1, CYP27B1, CYP3A5, CYP4Z1, CYP7B1, DAB2, DAB2IP, DACT3, DAG1, DAPK1, DBH, DCLK1, DDR1, DDR2, DDX17, DDX5, DICER1, DKK1, DKK3, DLG1, DLG5, DLX2, DLX4, DNAJB6, DNMT1, DNMT3B, DPEP1, DVL2, DYRK2, E2F1, E2F4, E2F7, ECT2, EDN1, EDNRA, EED, EEF1D, EFEMP1, EFNA1, EFNB2, EGF, EGFL7, EGFR, EGLN3, EGR1, EHD1, EHD2, EHMT2, EIF2AK3, EIF2S1, EIF3I, EIF4E, EIF4G1, EIF5A, EIF5A2, ELAVL1, ELF5, ELK1, ELK3, ELL3, ELSPBP1, EML4, EMP3, ENG, ENO1, ENO2, ENPEP, ENPP2, ENPP7, EOMES, EP300, EPAS1, EPB41L3, EPB41L5, EPCAM, EPHA2, EPHA3, EPHA4, EPHA8, EPHB2, EPHB3, EPO, EPS8, ERBB2, ERBB3, ERBB4, ERBIN, ERCC2, ERCC3, ERF, ERG, ERN1, ERRFI1, ESR1, ESR2, ESRP1, ESRP2, ESRRA, ESRRB, ETS1, ETS2, ETV1, ETV4, EXOC4, EXOC7, EZH2, EZR, F11R, F2, F2R, F2RL2, F3, FA2H, FABP4, FAM20C, FAM3C, FAP, FAS, FASN, FBF1, FBLN1, FBLN5, FBP1, FBXL17, FBXO11, FBXO45, FBXO5, FBXW7, FCN2, FEM1B, FERMT1, FERMT2, FGF1, FGF10, FGF19, FGF2, FGF8, FGF9, FGFR1, FGFR2, FGFR3, FHIT, FHL1, FHL2, FHOD1, FKBP5, FLG, FLNA, FLOT2, FLT1, FMR1, FN1, FOS, FOSL1, FOXA1, FOXA2, FOXC1, FOXC2, FOXF1, FOXF2, FOXJ2, FOXK2, FOXM1, FOXN1, FOXN3, FOXO1, FOXO3, FOXO4, FOXP2, FOXQ1, FOXR2, FRAT1, FSCN1, FSCN2, FSHR, FST, FSTL1, FURIN, FUT4, FUZ, FZD2, FZD7, FZR1, G3BP1, GAB2, GAPDH, GATA1, GATA2, GATA3, GATA4, GATA5, GATA6, GCNT2, GDF15, GDF2, GDNF, GEMIN2, GH1, GIPC2, GJB1, GJB2, GKN2, GLI1, GLI2, GLIPR2, GLO1, GLRX, GLS, GLS2, GLUL, GMNN, GNA13, GOLGA2, GOLM1, GOLPH3, GPC3, GPI, GPR32, GREM1, GRHL2, GRIN1, GRN, GSC, GSK3A, GSK3B, GSN, GSTP1, H2AX, H2AZ1, HAND1, HAS2, HAVCR2, HBEGF, HDAC1, HDAC2, HDAC3, HDAC4, HDAC5, HDAC6, HDAC8, HDAC9, HDGF, HES1, HEY1, HEY2, HEYL, HGF, HHIP, HIC1, HIF1A, HINT2, HIP1, HIPK2, HK2, HLA-G, HMGA2, HMGB1, HMGB3, HMOX1, HNF1B, HNF4A, HNRNPAB, HOOK1, HOXA10, HOXA13, HOXA9, HOXB13, HOXB7, HOXB9, HOXD9, HPGD, HPN, HPSE, HRAS, HRG, HRNR, HS3ST3B1, HS6ST2, HSF1, HSP90AA1, HSPA4, HSPA5, HSPB1, HSPB2, HTN1, HYAL1, HYAL2, ID1, ID2, IDH1, IDH2, IFT122, IFT20, IFT52, IFT57, IFT88, IGF1, IGF1R, IGF2, IGFBP3, IGFBP7, IGSF8, IKBKG, IL11, IL17A, IL17RD, IL18, IL1A, IL1B, IL22, IL23A, IL27, IL4, IL6, IL6R, ILK, IMP3, ING4, INPP4B, IQGAP3, IRF6, IRF8, IRGM, IRS1, IRS2, ISG15, ISL1, ITCH, ITGA2, ITGA3, ITGA5, ITGA6, ITGB1, ITGB3, ITGB4, ITGB6, JAG1, JAG2, JAK2, JAK3, JARID2, JUN, JUNB, JUP, KANK2, KAT2B, KAT8, KBTBD8, KCNH1, KCNN4, KDM1A, KDM2B, KDM3A, KDM4B, KDM5A, KDM5B, KDM6A, KDM6B, KDR, KHDRBS1, KIF5B, KIT, KL, KLF17, KLF4, KLF5, KLF6, KLF7, KLF8, KLHL12, KLK3, KLK6, KMT5A, KRAS, KRT17, KRT18, KRT19, KRT20, KRT7, KRT8, L1CAM, LAMA1, LAMA5, LAMC2, LASP1, LATS1, LATS2, LCN2, LDLRAD4, LEF1, LEFTY1, LEP, LETMD1, LGALS1, LGALS3, LGALS9, LGR4, LGR5, LHX2, LIF, LIMA1, LIMS1, LIN28A, LMNA, LMNB1, LOX, LOXL2, LOXL3, LRG1, LRIG1, LRP6, LRRFIP1, LTA4H, LTBP1, LYN, LYPD3, MACC1, MACROH2A1, MAD2L2, MAGEC2, MAGED1, MAP2K1, MAP3K3, MAP3K4, MAP3K7, MAP4K4, MAPK1, MAPK14, MAPK3, MAPK7, MAPK8, MARK1, MARVELD1, MARVELD3, MBD3, MCAM, MCL1, MCRIP1, MDK, MDM2, MDM4, MECP2, MED1, MED28, MEF2D, MEN1, MET, MGAT3, MGLL, MIB1, MICA, MICAL2, MICALL2, MITF, MKI67, MKS1, MLH1, MLLT3, MMD, MME, MMP1, MMP11, MMP12, MMP13, MMP14, MMP19, MMP2, MMP3, MMP7, MMP8, MMP9, MRC2, MRE11, MRTFA, MRTFB, MSH2, MSH6, MSI2, MSLN, MSN, MST1R, MSX1, MSX2, MTA1, MTA3, MTDH, MTHFD2, MTOR, MTUS1, MUC1, MUC16, MUC2, MUC4, MUTYH, MYB, MYBL2, MYC, MYCN, MYD88, MYL2, MYO7A, MZF1, NAMPT, NANOG, NANOGP8, NANOS1, NANOS3, NBN, NCOA3, NCSTN, NDRG1, NDRG2, NEDD4L, NEK10, NES, NEUROG3, NF1, NFE2L2, NFIC, NFIL3, NFKB1, NFKBIA, NHERF1, NKX2-1, NKX3-1, NKX3-2, NKX6-1, NLRP3, NME1, NMI, NODAL, NOG, NOLC1, NOS3, NOTCH1, NOTCH2, NOTCH3, NOTCH4, NOX1, NPPA, NR1D1, NR1H3, NR1I2, NR2C2, NR2E1, NR2F2, NR4A1, NR4A3, NR5A2, NRAS, NREP, NRP1, NRP2, NTN1, NTN4, NTRK2, NTRK3, NUAK1, NUBPL, NUCB2, NUCLEOLIN, NUMB, NUS1, OCLN, OLA1, OLFM1, ONECUT2, OPRM1, OSM, OVOL1, OVOL2, P2RX4, P2RY2, P4HA2, PADI4, PAG1, PAK1, PAK4, PAK5, PAQR3, PARD3, PARD6A, PARP1, PAWR, PAX2, PAX8, PAXIP1, PBX1, PBX3, PBXIP1, PCBP1, PCDH9, PCGF2, PCK1, PCK2, PCMT1, PCNA, PCSK1, PDCD1, PDCD4, PDCD6, PDCD6IP, PDE2A, PDE4A, PDGFB, PDGFD, PDGFRB, PDPN, PEAK1, PEBP1, PEBP4, PEF1, PEG10, PELO, PFN2, PGF, PGR, PGRMC1, PHB2, PHLDA1, PHLDA2, PHLDB1, PHLDB2, PHOX2B, PIAS4, PIK3CA, PIK3CD, PIK3R1, PIK3R3, PIM2, PIN1, PITPNM1, PITPNM3, PKD1, PKD2, PKM, PKMYT1, PKP3, PLA2G4A, PLAC8, PLAGL2, PLAU, PLAUR, PLCB1, PLCG2, PLK1, PLK2, PLOD3, PLS3, PLXND1, PML, POFUT2, POGLUT1, POLR1B, POMC, POPDC1, POSTN, POU5F1, PPARA, PPARD, PPARG, PPARGC1A, PPIF, PPM1D, PPP1R8, PPP2CA, PPP3CA, PRDX1, PRICKLE1, PRKAA1, PRKAA2, PRKACA, PRKCA, PRKCE, PRKCI, PRKCQ, PRKDC, PRMT1, PROKR1, PROM1, PROP1, PROX1, PRRX1, PRRX2, PRSS8, PRUNE1, PSCA, PSME3, PSTPIP1, PTEN, PTER, PTGS2, PTHLH, PTK2, PTN, PTP4A2, PTP4A3, PTPA, PTPN11, PTPN14, PTPN6, PTPRZ1, PTTG1, PTX3, QKI, RAB11A, RAB22A, RAB43, RAC1, RACK1, RAF1, RARA, RARB, RARG, RASA1, RASAL2, RASSF1, RB1, RBFOX3, RBM8A, RBP2, RBPJ, RDX, RELA, REPIN1, RET, RFLNB, RGCC, RGN, RGS3, RHOA, RHOB, RHOC, RHOG, RIDA, RNF111, RNF8, RNH1, ROCK1, ROCK2, ROR1, ROR2, RORC, ROS1, RPL22L1, RPS6KB1, RPTOR, RTN4, RUNX1, RUNX2, RUNX3, S100A2, S100A4, S100A6, S100A7, S100A8, S100A9, S100P, SACK1D, SALL1, SALL4, SATB1, SATB2, SCEL, SCIN, SCRIB, SCUBE2, SCUBE3, SDC1, SDC2, SDCBP, SDHAF2, SEC24B, SEMA3C, SEMA3E, SEMA4A, SEMA4C, SEMA7A, SENP1, SENP2, SERPINB3, SERPINB4, SERPINB5, SERPINE1, SERPINF1, SERPINI1, SETD7, SETDB1, SETDB2, SFRP1, SFRP2, SFTPC, SHC1, SHH, SIAH1, SIAH2, SIM2, SIN3A, SIRT1, SIRT3, SIRT6, SIX1, SIX2, SIX3, SKI, SKIL, SKP1, SKP2, SLC11A2, SLC25A4, SLC2A1, SLC30A7, SLC39A6, SLC46A1, SLIT3, SMAD2, SMAD3, SMAD4, SMAD7, SMAD9, SMARCA4, SMARCAL1, SMC1A, SMC3, SMO, SMURF2, SNAI1, SNAI2, SNW1, SOCS3, SOD1, SOD2, SON, SOX17, SOX2, SOX3, SOX4, SOX5, SOX9, SP1, SPARC, SPDEF, SPHK1, SPOCK1, SPOP, SPP1, SPRED1, SPRED2, SPRED3, SPRR2A, SPRY1, SPRY2, SPZ1, SQSTM1, SRC, SREBF1, SRF, SRI, ST14, ST6GAL1, ST8SIA1, STAT1, STAT3, STAT5A, STAT5B, STC2, STIL, STIM1, STIM2, STK11, STK26, STK33, STXBP4, SUFU, SUZ12, TAB1, TACC3, TAF10, TASOR, TBK1, TBL1XR1, TBX2, TBX20, TBX3, TBX5, TBXT, TCF15, TCF21, TCF3, TCF4, TCF7, TCF7L2, TCHH, TCOF1, TCTN1, TEAD1, TEAD2, TEAD3, TEAD4, TERT, TET1, TET3, TFCP2, TFDP3, TGFA, TGFB1, TGFB1I1, TGFB2, TGFB3, TGFBR1, TGFBR2, TGFBR3, TGFBR3L, TGM2, THAP1, THBD, THRA, THRB, TIAM1, TIMELESS, TIMP1, TIMP2, TIMP3, TIPE2, TJP1, TLE1, TLE4, TLN1, TLR4, TM4SF5, TMEM100, TMEM231, TMPRSS4, TNC, TNF, TNFAIP3, TNFRSF11A, TNFSF10, TNFSF11, TNFSF12, TNFSF15, TNS1, TNXB, TP53, TP53BP1, TP53BP2, TP53INP1, TP63, TP73, TPBG, TRAF6, TRAP1, TRIM11, TRIM16, TRIM28, TRIM33, TRIM37, TRIM62, TRIM71, TRPC5, TRPM8, TRPS1, TSC1, TSC2, TTC3, TTC8, TUFM, TUFT1, TUG1, TWIST1, TWIST2, TXN, TXN2, TXNIP, TYMS, TYRO3, UBC, UBE3C, UBR5, UCHL3, UCP2, UHRF1, UHRF2, UIMC1, USF3, USH1C, USH2A, USP22, USP9X, VANGL1, VASH2, VASN, VCAN, VCP, VDAC1, VDR, VEGFA, VGLL4, VHL, VIM, VSIG4, VSNL1, VTN, VWCE, WASF3, WEE1, WHRN, WNT1, WNT10B, WNT11, WNT16, WNT2, WNT3A, WNT4, WNT5A, WNT5B, WNT6, WNT8A, WNT9B, WT1, WWOX, WWTR1, XBP1, XDH, XRN2, YAP1, YBX1, YPEL3, YWHAG, YWHAZ, YY1, ZBTB33, ZEB1, ZEB2, ZFP36, ZFP36L1, ZFYVE9, ZMYND8, ZNF143, ZNF217, ZNF703, ZNF746, ZNF750, ZNF830, ZYX
